Source: Rummagene, which extracts columns of genes from supplementary tables. Genes are given as human symbols even where the study used another organism, and not in the table's order.

Genes (11): ATP2B1, CDAN1, ID3, MORN4, MYLIP, PCGF5, PPFIBP1, PRKCH, SLC34A2, THSD7B, TNS1
Column: 41598_2017_Article_6511.nxml--Gene_symbol
Caption: sPLS model, including the DEGs that were filtered, was fitted with two components. From 67**2**  List of the 14 genes kept in all 10 fsPLS models fitted to identify predictive biomarkers of chicken breast meat pHuATP2B1LSMEM1 (C7ORF53)CDAN1LOC100859584 (CR353014)LOC107052650 (CR387500)ID3MORN4MYLIPPCGF5PPFIBP1PRKCHSLC34A2THSD7BTNS1

Paper: PMC5526995
